Source: Rummagene, which extracts columns of genes from supplementary tables. Genes are given as human symbols even where the study used another organism, and not in the table's order.

Genes (8): BRAF, CTNNB1, KRAS, NF1, PIK3CA, PTEN, RB1, TP53
Column: ijms-25-13236.nxml-Table_2-Gene

Genes (9): ALDH1A1, CD44, CDH1, CDH2, NANOG, POU5F1, SNAI1, SOX2, VIM
Column: ijms-25-13236.nxml-Table_3-Gene

Paper: PMC11676670
